Paper: PMC11464842
Gene lists read by software from the paper's tables and supplementary files (Rummagene). Names were converted to human gene symbols, whatever the organism studied; row order is not kept.

Column: 42003_2024_6959_MOESM2_ESM.pdf-10-p47_CGD_HSC___Cas9-sgRNA1
Genes (6): CALN1, CUX1, EIF4H, HIP1, IL6, RCC1L
